Paper: PMC12274552
Source: Rummagene, which extracts columns of genes from supplementary tables. Genes are given as human symbols even where the study used another organism, and not in the table's order.

Column: 42003_2025_8494_MOESM2_ESM.xlsx-Fig_2-Unnamed_2
Genes (15): C2 CENPX CD80 MAB21L3 C9 C12orf57 ELSPBP1 SEMA4D F11 MSH5 F3 C3 USE1 HMX1 CLIC1
